Paper: PMC8928726
Gene lists read by software from the paper's tables and supplementary files (Rummagene). Names were converted to human gene symbols, whatever the organism studied; row order is not kept.

Column: Data_Sheet_1.docx-0-Antibody
Caption: previously described protocol (Miranda et al., 2018). Primary and secondary antibodies are listed on **Supplementary Table S1**  Click here for additional data file
Genes (5): FOXA2, OTX2, PAX6, POU5F1, SOX2

Column: Data_Sheet_1.docx-1-Gene
Caption: previously described protocol (Miranda et al., 2018). Primary and secondary antibodies are listed on **Supplementary Table S1**  Click here for additional data file
Genes (8): EN2, GAPDH, GBX2, OTX2, PAX2, PAX6, SOX2, TH
